Paper: PMC11189252
Gene lists read by software from the paper's tables and supplementary files (Rummagene). Names were converted to human gene symbols, whatever the organism studied; row order is not kept.

Column: pbio.3002647.s017.xlsx-Figure_3D-gene_name
Genes (927): ABCB6, ABCC6, ABI1, ACAA2, ACADL, ACOT2, ACOT8, ACOX2, ACP1, ACSF2, ACTB, ACTG1, ACTR10, ACTR1A, ADCY2, ADCY7, ADGRA3, ADGRG1, ADGRL3, ADGRV1, ADIRF, ADISSP, ADRA1B, ADRA2C, ADRB2, ADTRP, AHRR, AIF1, AK5, AKAP8, AKR7A2, AKR7L, ALDH2, ALDH6A1, ALDH9A1, ALKAL2, ALOX5, AMIGO2, AMN1, ANKRD28, ANKRD30B, ANKRD6, ANO3, ANOS1, AP1S1, AP2B1, AP3M2, AP3S1, APMAP, APOM, ARFGEF3, ARHGAP33, ARHGAP45, ARHGDIB, ARHGDIG, ARHGEF28, ARHGEF40, ARMCX1, ARMCX2, ARNT2, ARPC3, ARPP19, ASCL2, ATOH7, ATOX1, ATP2B4, ATP5ME, ATP6V1C1, ATP6V1H, ATP8A2, ATP9A, ATXN10, B3GALT6, B3GNT2, B4GALT2, B4GAT1, B9D1, BABAM2, BAIAP3, BATF3, BBOX1, BCKDK, BCL7C, BCR, BEX1, BEX2, BEX3, BFSP1, BHMT2, BIRC3, BLCAP, BORCS7, BPHL, BRMS1L, BRWD1, BTBD9, BYSL, C11orf97, C12orf76, C16orf95, C17orf67, C1QL1, C1QL3, C1S, C1orf122, C1orf50, C22orf39, C2CD4C, C2orf69, C2orf80, C6orf52, CA10, CABYR, CACNA1H, CACNG3, CACUL1, CALHM6, CALML3, CAMK1G, CANX, CAP1, CAPZB, CARD16, CBFB, CCBE1, CCDC148, CCDC167, CCDC3, CCDC6, CCNH, CCT5, CD33, CD53, CD63, CD81, CD83, CDC16, CDC27, CDC42, CDC42SE2, CDH10, CDH9, CDKN2D, CDO1, CEBPA, CELF5, CENPF, CENPVL3, CENPW, CEP15, CERS1, CETN2, CETN3, CFAP119, CFAP251, CFAP52, CFAP90, CFD, CHCHD6, CHID1, CHL1, CHMP1A, CHMP1B, CHMP4A, CHRDL1, CHRNB1, CHST1, CHST15, CIB1, CIB2, CISD3, CKS1B, CLEC4G, CLU, CLXN, CMAS, CMSS1, CMTM7, CNIH2, CNN3, CNOT7, CNR1, CNTN1, COA6, COA8, COG1, COG5, COMT, COPS4, CORO1A, CPE, CPNE6, CPNE7, CREM, CRIP2, CRMP1, CRYM, CSGALNACT1, CTC1, CTNND2, CTXN1, CX3CR1, CYB5D2, CYB5R1, CYP46A1, DACH2, DAD1, DAPL1, DCAF5, DCUN1D5, DDA1, DDAH1, DDAH2, DDB1, DEGS1, DENND2B, DENR, DGKB, DHRS4, DHRS9, DIAPH3, DKK3, DMAC1, DMGDH, DNAAF19, DNAH14, DNAH5, DNAJA1, DNAJC2, DOC2A, DOC2B, DOK6, DPCD, DPF1, DPYD, DPYSL3, DRAM1, DRC12, DTNBP1, DYDC2, DYNLL1, DYRK3, DZIP3, E2F3, E2F5, ECHDC3, EDARADD, EDNRB, EEIG2, EFEMP1, EFHB, EFHC2, EFNB2, EFNB3, EIF1, EIF3J, ELL3, ELMO2, EMC7, EMG1, ENDOU, ENO1, ENOX1, EPHA10, EPOP, ERFE, ETFB, ETNPPL, EXOC6, EYA2, F12, FABP3, FABP7, FADS2, FADS3, FAH, FAM107A, FAM120AOS, FAM149A, FAM162A, FAM171B, FAM181A, FAM228B, FAM229B, FBXL16, FBXO2, FDPS, FDX2, FGFBP3, FGGY, FILIP1, FKBP1A, FKBP1B, FLRT1, FRA10AC1, FREM3, FTH1, FTL, FXYD1, FXYD6, FZD1, FZD9, FZR1, GABBR1, GABRA3, GABRA5, GABRB1, GABRB3, GALNT14, GAP43, GAR1, GARIN1B, GATB, GBA1, GCNT1, GDA, GDF10, GET1, GGCT, GGTA1, GINS2, GLO1, GLOD4, GLRA2, GMFB, GMFG, GNAQ, GNB2, GNB4, GNG2, GNG4, GNPTAB, GOLM1, GPC4, GPM6B, GPNMB, GPRIN2, GPT2, GRB14, GRIA1, GRIN3A, GSKIP, GSS, GSTM3, GSTM5, GSTO2, GTF2F2, GTF2H5, GTF3C6, GTPBP4, GUCY1A1, GUK1, H2BC12, HACD1, HACD4, HBQ1, HGF, HINT1, HLA-DMB, HMGCL, HMGCR, HMGCS1, HNRNPC, HPCAL4, HRAS, HRH1, HSBP1, HSD11B1L, HSP90B1, HSPB3, HTR1A, HTR7, ICAM5, ICE1, IDH2, IDNK, IFI27L2, IFT22, IFT25, IFT27, IGFBP5, IKBIP, IL17D, IL33, IL34, IMPACT, IQCK, ITGB2, JMJD4, JPT1, JUN, KCNG3, KCNK2, KCNMB2, KCNMB4, KCNN3, KCNQ1, KCTD12, KCTD6, KIF21B, KIF2A, KIRREL2, KLF8, KLHL12, KLHL2, KLHL35, KLK10, KLK5, KLK7, KLRC2, KPNA2, KXD1, LAMA1, LAMB1, LAMTOR2, LARGE1, LCLAT1, LCP1, LDAF1, LDHA, LDHD, LIN7B, LMO3, LOC728392, LONRF2, LOXL1, LRRC2, LRRC36, LRRC3B, LRRC42, LRRC73, LRRN2, LSM3, LSM4, LSM7, LY6H, LYPD1, LYPD8, LYRM2, LYRM9, MACROD2, MAFG, MAGED1, MAGEH1, MAN1A1, MANEAL, MANF, MAP4, MAPK3, MBOAT7, MCTP1, MCUB, MCUR1, MDGA1, ME1, ME3, MECR, MEIS3, MESP1, MGMT, MGST1, MICOS10, MICOS13, MIF, MMD, MOB1B, MORN5, MPI, MPV17L2, MRAS, MRC1, MRPL20, MRPL30, MRPL37, MRPS16, MRTFB, MSANTD1, MSMO1, MT1A, MT1B, MT1E, MT1G, MT1M, MT1X, MT2A, MT3, MTA3, MTCH1, MYADM, MYB, MYBPC2, MYDGF, MYL12B, MYL5, MZT2A, MZT2B, NABP1, NADK2, NAGK, NANOS1, NAV3, NBDY, NCAM2, NCKAP1, NDST3, NDUFAF8, NDUFC2, NECAB2, NEDD4L, NELFE, NETO2, NHLRC1, NIBAN2, NIPSNAP1, NIPSNAP3A, NISCH, NIT2, NKAIN2, NKAIN3, NKAIN4, NKD2, NLE1, NMNAT3, NOPCHAP1, NPTX2, NPY, NPY1R, NSFL1C, NT5DC3, NTSR1, NUDT10, NUDT11, NUDT14, NUDT18, NUS1, OAZ1, OAZ2, OAZ3, ONECUT1, OPRM1, OPTN, OR14I1, ORC6, OST4, P2RX5, PACRG, PAMR1, PAX6, PCBD1, PCDH17, PCDH20, PCDH8, PCED1B, PCSK5, PDE1A, PDE2A, PDGFC, PDGFRA, PDHB, PDS5A, PEA15, PEX10, PGM2L1, PHPT1, PIANP, PID1, PIGV, PIM2, PKIA, PLAAT1, PLAC9, PLB1, PLCB2, PLPBP, PLPP3, PLPP4, PLPPR2, PLPPR3, PLS3, PLXNA1, PNCK, PNMA8A, PNPLA3, PNPLA4, POLE4, POLR2G, POLR2I, POLR2L, POLR3GL, PON2, PPDPF, PPEF1, PPM1M, PPP4R4, PRAF2, PRDM16, PRDX1, PRDX4, PRKCD, PRKCG, PRMT2, PRNP, PRR5, PRSS23, PRSS35, PSD3, PSENEN, PSMB1, PSMB7, PSMC1, PSME1, PSORS1C1, PTBP2, PTDSS1, PTER, PTGER3, PTGER4, PTGES, PTN, PTPRA, PTPRF, PTRH1, PTRH2, PTRHD1, PTS, PUF60, PUSL1, PWWP3B, PYCR1, PYCR3, PYGL, RAB27B, RAB31, RAB32, RAB35, RAB36, RAB3C, RADX, RAN, RANBP3L, RAP2B, RASAL1, RASGEF1C, RASL10A, RB1, RBBP7, RBM8A, RBP4, RCN1, RER1, RETREG1, RGMB, RGS14, RHBDD2, RHBDF2, RIIAD1, RILPL2, RIOX2, RIPK2, RIPOR2, RNASE6, RNASEH2C, RNASET2, RNF150, RNF181, RNF7, ROBO1, RPL12, RPL27A, RPS10, RPS18, RRP7A, RSPH1, RSPH9, RSPO3, RSU1, RTBDN, RTL8A, RTL8C, RTN4RL2, RTP1, RXRA, S100A13, S100A16, S100A6, SARDH, SARNP, SAXO4, SC5D, SCGN, SCN3B, SCN9A, SCPEP1, SDK2, SEC61A2, SELENBP1, SELENOW, SEMA4F, SERF2, SERINC1, SERP1, SERPINB8, SFRP1, SFTPD, SH2D5, SH3BGR, SH3BGRL3, SH3GL3, SH3GLB1, SH3KBP1, SH3RF1, SHISA4, SHISA5, SHISAL1, SIDT1, SIGIRR, SIL1, SIRPA, SIRT3, SKAP2, SLA, SLC16A2, SLC25A22, SLC25A23, SLC26A11, SLC26A4, SLC35A2, SLC35F2, SLC44A3, SLC7A4, SLC9A6, SLCO1C1, SLIRP, SLIT1, SLIT3, SLN, SMAD2, SMAD3, SMARCD3, SMIM10L2A, SMIM10L2B, SMIM29, SNAI2, SNCA, SNCG, SNRNP27, SNTG2, SNX3, SNX7, SP5, SPATA33, SPICE1, SPINT2, SPON2, SPPL3, SQLE, SQOR, SRM, SRP19, SSR4, SST, SSTR1, SSTR2, ST6GALNAC5, STARD3NL, STK17A, STK32C, STOX1, STRAP, STUM, STX12, STX7, STYK1, SUB1, SULF2, SUMF1, SUMO3, SUSD1, SUSD3, SVOP, SWI5, SYN2, SYT17, SYTL5, TAC1, TAF10, TAMM41, TBC1D13, TBC1D24, TBCA, TBCB, TCEA3, TCFL5, TCTA, TDRD9, TFPT, THRA, THTPA, TIMM10, TIMM8B, TIMP4, TIPE2, TKFC, TLCD5, TM2D3, TM7SF2, TMEFF2, TMEM106A, TMEM128, TMEM130, TMEM150C, TMEM158, TMEM164, TMEM17, TMEM176A, TMEM176B, TMEM196, TMEM200A, TMEM208, TMEM230, TMEM256, TMEM263, TMEM42, TMEM53, TMEM54, TMEM59L, TMSB10, TMSB4X, TNFRSF11A, TNNT1, TOM1L1, TPD52, TPST1, TRAPPC2L, TRAPPC6A, TRIM22, TRIM27, TRIM36, TRIP12, TRMT112, TRUB1, TSEN34, TSR3, TTLL1, TTPAL, TTYH1, TUBA1B, TUBB2A, TUBB2B, TUBB4B, TUBB6, TUBB8B, TXN, TXNL4A, TYW5, TZMP1, UBA52, UBE2A, UBE2B, UBE2D2, UBE2L5, UBE2S, UBE2Z, UBL5, UBXN8, UCHL1, UCHL3, UFC1, UHMK1, UMPS, UQCC2, UQCC3, UQCC5, UQCR11, UROS, USP12, USP9X, VAT1L, VAV1, VBP1, VEZT, VIT, VKORC1L1, VPS29, VPS35, VPS37C, VPS37D, VSIG10L, VSTM2L, VXN, WASHC3, WDFY4, WDR54, WDR7, WDR86, WFDC1, WFS1, WIF1, WNT10B, WNT7B, WTIP, XYLT1, YJEFN3, YPEL1, YWHAB, YWHAH, YWHAZ, ZBED11, ZBTB44, ZCCHC12, ZCCHC18, ZFP36L1, ZFP64, ZFP69, ZMAT2, ZMYND12, ZNF219, ZNF226, ZNF350, ZNF436, ZNF469, ZNF706, ZNF727, ZNF831, ZNRD2, ZSCAN18, ZSWIM9
